Paper: PMC5985036
Gene lists read by software from the paper's tables and supplementary files (Rummagene). Names were converted to human gene symbols, whatever the organism studied; row order is not kept.

Column: main.nxml--Upstream_regulator
Caption: upstream regulators, tumor necrosis factor (TNF) and promyelocytic leukemia (PML) signaling pathways were activated (**Table 1**)  Pathway analysis of RNA-sequencing data in Cdkn2a+/+ and Cdkn2a−/− primary adipocytesCIDECCCDC3PPARGC1BMelatoninARNTLPTPN1SGCBSGCDIL1BPNPLA2FFAR4TNFRSF1BSTAT1EGR1TGFB1TNFRSF1ANorepinephrineTNFNR1H2PML
Genes (18): SGCB CIDEC PTPN1 IL1B TNFRSF1A NR1H2 SGCD EGR1 TNF PML STAT1 PNPLA2 TGFB1 TNFRSF1B PPARGC1B BMAL1 CCDC3 FFAR4
